Paper: PMC9086149
Gene lists read by software from the paper's tables and supplementary files (Rummagene). Names were converted to human gene symbols, whatever the organism studied; row order is not kept.

Column: v1.xml-Table_2-Unnamed_3
Genes (23): AGT, ATP1B1, ATP2B1, BCAS3, CDH13, FES, GOSR2, GUCY1A1, HDAC9, HHIPL1, JCAD, MCF2L, NOS3, PALLD, PLEKHG1, PROCR, SF3A3, SHROOM3, SWAP70, TGFB1, TNS1, ZC3HC1, ZNF831
